Gene lists read by software from the paper's tables and supplementary files (Rummagene). Names were converted to human gene symbols, whatever the organism studied; row order is not kept.

Genes (21): AQP1 TRMT9B NNMT ENPP5 SPTB DECR1 ADGRF5 NDUFC1 SYNPO2 SPMIP1 SETD9 DIPK2B TMT1A IDH2 SH3TC2 SPATA13 DLC1 LNX1 PTPRB NAP1L1 IQSEC1
Column: JCSM-17-e70170.nxml-TABLE_2-Gene

Genes (1096): HPD ARSB NRDE2 KCNK17 MEF2B BLNK CAV3 CACNG8 IQSEC1 CRYZL2P-SEC16B MAMSTR PPDPFL LOC112694756 DPT KEAP1 MACC1 CIMIP4 TINAGL1 PNMA8B FGF1 SGIP1 AGK TMUB1 CDH8 MDH2 PSAPL1 GP9 RNF34 UBE2K GP5 LMTK2 CCDC159 PEBP4 HOXA3 HTR2A PXDNL GDF6 HRH1 CACNA1F CASP10 STEAP2 MFSD1 FHIP1A DDN STARD7 SNCAIP ACTRT3 GYPC JAK3 KDM7A DCUN1D1 ING1 AVL9 FOXN3 RBM24 CHRNA1 TNFAIP2 AFAP1 IER2 DYDC1 MKRN2OS TSPAN14 SHROOM3 APOLD1 BRD2 SLC23A2 LIAT1 CFAP45 NRP2 RTN4 CPT1B CSNK1D EXOC6 NDUFA12 MCCD1 TMEM8B PALM2AKAP2 SRI GNAL TBC1D8 ANKRD66 HSPB7 CCM2L TRAP1 SYNPO KL RGMA SLC7A11 MC1R CLXN NTHL1 CCL1 ARMC5 UBXN1 TMEM244 TMEM237 IL9R SLC38A8 ZEB1 SEPTIN5 PARPBP PACSIN3 NDUFC1 TRPV1 LYSMD2 ENG ADAM11 GAS2 MYT1L SYNCRIP RASIP1 PKD1L3 CC2D1B MYO7B SAMD11 RNF182 LCNL1 LARP1 SNORC SIPA1 HDAC9 BCL2L2 B3GNT7 PXN PABPC5 DLC1 ITGAX SETDB1 NUMA1 PHLDB3 CARS1 OR9Q1 GLT8D2 LTBP1 TRIM39 REPS1 ANGPT1 LRRC15 PRR5 GDF1 CCDC80 TRAK1 NT5C MCC ASB16 LIMK2 ACVRL1 BDKRB1 TTC7B HEBP1 YAP1 PHGDH EXTL1 ANXA13 FAM180A NRIP3 SEPTIN9 MBOAT7 FHL2 PCBP3 PAOX NUDT16 DDR1 RFX5 MYOG TAOK3 RPH3AL SIGMAR1 WNT1 TCEA2 VPS13D SEC16B SINHCAF KIF24 RCOR3 PANK4 COTL1 GNAI1 ITPRIPL1 SLC47A1 CETP ATP6V1F SPMIP5 KCNIP1 TMEM208 CRACDL DGKZ PSMG1 MATCAP1 AFMID MBNL1 RAMP1 TRIM62 ADGRF5 DNMT1 INPP5D PFKFB1 THAP4 LIMCH1 SGO2 FNIP1 RING1 KCNH2 LNX1 BCL6 TM4SF4 RRS1 LRRC14B TMEM100 RBMXL3 DUT PRAG1 CAP2 CATSPERB GARIN1A CBLIF PTPN3 MVB12A MAGI2 CNOT1 TSHR S100A16 MAST3 STK40 PLSCR4 ECI1 SPAG17 IZUMO1 BLACAT1 MX1 UGT3A1 SERINC4 KRABD2 SLITRK5 PIK3R1 ENOSF1 CLP1 EIF4E3 ADAMTS18 BAIAP3 KRTAP10-11 MMP24 DDR2 LCOR BCAR3 ARHGEF3 IKBKB CLCN7 USP54 OSBPL6 CXCL3 MYOM1 PTPA RPS6KC1 RAPGEF5 PPCDC RANBP3 CXCR6 RPL7A TMC8 ACRBP BORCS8-MEF2B PRR33 KAT5 RBM38 HVCN1 DYRK2 PAWR POPDC2 NEK1 RDH5 SH3RF2 UBC SNED1 PERCC1 SEMA3B MAP3K8 SPG7 DAOA DUSP16 FBXL3 SRC HPCAL1 PDZK1IP1 PSMC1 SLC22A23 ADPRHL1 PMP22 CEP128 CD93 NDST4 MACROH2A2 GTSF1 PRMT1 CNBP MAP3K7CL SMIM3 LCP2 MYOZ1 FUOM NEK3 OR51E1 NKTR ARHGEF37 FBXL22 TENT5A APLN CLASP2 TDRD6 FADS1 BMPR1B KRT80 TOM1 SZRD1 CYP4B1 B4GALNT1 SLC67A1 SLC35B1 C2CD2 C2CD4B ARHGAP24 NAGS COMT CAVIN2 KBTBD4 CCDC141 TMEM233 OR2V2 AP1M1 TUT1 ZNF445 CYP2S1 NCBP1 ALDOA EPS8L2 BHLHE41 AQP10 MCM3AP UQCC2 TLNRD1 GPT TRPM1 POP4 DYDC2 ALDH1B1 P2RY6 SGCA ARRB1 ZNF236 ASB10 F13A1 GJC2 GRIN2C DYNLL2 THSD4 TULP2 ATP6V1E1 PARD6A RHOBTB3 MRPS23 ACSM5 SYTL3 CLCN5 ZCCHC4 STYXL1 NMNAT2 STAB1 MYL5 RAB37 OSTN SPATA19 EZH2 DCTN6 ATP5F1D PLEC PDZRN3 RMDN1 PLEKHG4 DHRS7C MYPN SCGB2B2 OPN5 ART4 PI4KB INSYN2A GHRL FLT4 SAP30BP SLC12A5 ZFAT ELMO1 CYB561 HOGA1 DMPK UNC45B CIDEB BST2 ZBTB20 CUEDC1 SCUBE1 GPR27 IFNAR1 PLEKHG7 FASTK PWWP3A CDH18 GARIN2 CERS1 XRCC3 PYDC1 CIC ARMC2 OBSCN CDCP2 SPRED2 SVIL DST NOS1 NUP98 SYNPO2 LYPD6B PPP2R3A LRTM1 PPP1R2 RNF125 TIPE1 MGAT1 ATF7IP2 ZYG11A IFT22 PSMB8 CDK14 NEK6 ZNF106 NRDC DECR1 RFC4 NPSR1 LUM FBXO42 GAS2L2 MYL11 FGFR1 DNASE1L1 ADAMTS12 UACA TAF1 CTF1 FUT1 TUBGCP6 HK3 GTF3C1 CHCT1 PSD3 UBP1 ACIN1 SOFU1 ARAP3 CMTR1 ADSS1 SUMO4 ZNF692 EGFR FMNL2 ABHD8 MAST4 NDRG1 NR1D1 CELF1 ANGPTL2 MIEF2 ADAMTSL2 SEMA4B LTBP3 STUB1 TIMM8B LOC728392 RTBDN TRMT9B DBNDD1 GPR20 ZNF839 MATN2 PURB MAGEH1 TRIM8 MOCS1 TMC3 ADGRG1 SLC26A4 EPB41L3 BFSP1 HOXB5 SLC16A3 CACNB1 LPP TTN TXNRD2 KCNJ15 NAP1L1 KDM2B IFITM1 DIPK2B SAR1B APBB2 ATP11B SLC15A2 CSNK1G3 ALPK2 ASPNAT GPR132 ST8SIA1 ATP1B4 HTR3C FHL1 RCAN2 RUNX1 PRRT1 PKHD1 GAP43 REC8 SH3TC2 IFT140 LSMEM1 SRSF1 ARPP21 TRIM44 GFRA4 CCL11 E2F1 ATP2A1 TNFSF15 ARHGEF10L APOL4 TNXB TNNI2 FBXO40 PAX7 FYN MICAL2 RBP5 U2AF2 ZBTB46 KCNJ11 CCDC28B MYH1 HSD3B7 SDHD BCAR1 CACYBP SLC27A3 PXDN PPP1R3C PITPNM2 MRPL17 CRIP2 ARHGAP36 CHRNB3 DMAC2 GLIPR1 EGF NYNRIN AJUBA SLC44A2 NLRC5 MAP1B TSEN34 RPL27A BTG2 CEP68 ACYP1 GP1BB GTF2IRD1 BEND7 CROCC2 TIAM2 IFT43 DSTN CSRNP1 SLC15A4 SERP2 ANKRD28 TMED3 IGFBP5 NAV1 SIGLEC1 TMEM41B VWA5B1 AQP1 PCDHGC3 SIX6 MTMR11 SLC12A9 VIM APOBEC3F MAGEF1 S1PR4 BET1 OXCT1 C11orf98 NPAT ITPKC SNAI1 S100A2 SNCG PAX8 PARVB RIPPLY1 EOGT CMIP ZMIZ2 MAPRE2 PROX1 MOV10L1 METTL8 LPIN2 COX19 PLAAT2 PYGO2 EGFLAM PAPSS1 PIM1 COL1A2 PRIM2 PGM1 NFATC4 EPM2AIP1 RGR RBM34 CYSLTR2 TRIM32 SASH3 ATP8A2 CLEC10A FRMD8 ELAPOR1 SPMIP1 CCN2 KLC1 ABCA5 OXTR ANK3 SDHAF2 HOXC6 SOX15 SPEG MYH2 IGDCC4 TET3 TLR1 ESR1 SLC2A5 IDH2 DPF3 JUN SMIM20 COQ8B RPRD2 VNN2 SOX7 DAAM2 CHRNA9 LARGE2 SLC38A2 FYTTD1 FBN3 GLIS1 LEF1 SELENOO SYTL2 PVALB SPATA9 HSPBP1 ATOX1 WARS2 MYOZ3 SFRP2 FOXO1 KLHL6 STAB2 DDO FCN3 MSANTD3 COL18A1 MAB21L1 TRIP6 PCDH12 DMWD MTX1 SH3TC1 MCF2L MED24 PDIK1L MAF FAM174B SLC52A3 CLDN5 TMEM154 ZSCAN16 UNC45A DLL4 C18orf54 EFCC1 SH2D4B ZFP91 ATMIN CKM NOVA1 CHN1 CPNE5 SLPI PPP2R2C GALR1 OR52D1 PDCD1 SGCD EIF2A EEF1A2 EDRF1 IRS1 GIMAP8 TXNDC5 SOX17 RNASE1 PTCHD4 PRDM11 SBNO2 OTOF RBMXL1 HSPG2 CALCOCO2 RAD50 SMCO4 ADGRL2 ATP2C1 DBT FNDC1 RPL37A SCNM1 STX10 TEX10 LAMA3 ENPP5 NHSL1 GIPC2 BABAM2 FBXO25 LSM14B PLEKHH3 ZNF143 ARMC1 ADM5 ABR TESMIN CLCN1 ADO CYB5A SP6 LRMDA BNIP3L ABLIM1 DUSP2 EPHX2 DYNLT5 SEMA5B LRRC4 NLRC3 A2M LIF GNGT2 BABAM1 LRRC17 C6orf89 MACF1 POLA2 P4HA2 ARHGAP25 DERL1 JPH1 S1PR1 SETD1B GRK5 THBS3 RIMS2 NHERF2 NEURL3 ICAM3 PLXNB1 SETD9 ZZZ3 FABP12 TMEM184B DFFA ANO2 NCDN LMOD1 SERF2 LTB4R THBS1 MAPK3 C14orf180 RALGPS1 BAHCC1 TNFRSF12A TAMALIN PPP1R16B VGLL4 ECE1 BRWD1 ERVFRD-1 ANKRD2 IPO9 KCNE4 PDXDC1 GIMAP4 JCAD CXCL16 CHPT1 C1QTNF7 DUOX1 EPN1 CCR9 ARMS2 AXL PNPLA1 CD34 PDPN KIF1C DEPDC7 MYO1C SYT7 KLHL25 ASPDH NOTCH1 PPFIBP2 CCND2 CITED1 LDLRAD2 SH2D3C AFAP1L1 TMEM184A INTS3 MARCKSL1 PDSS2 CDCP1 ACACA IQCE SLC25A1 INHBC PMEPA1 ITPRIP MYH10 KCNJ8 RORC PTPRD ARID5B RASSF4 GPAM MED13L SPATA21 IGSF3 GAPDH LRRC36 SPOP ZNF385B CARD10 SPATS2L XPO6 CTNS RNASEH2C KCNAB2 LPIN3 CNTD1 COIL BMPR1A CAB39L CACNA2D4 CD274 KRTAP5-9 PTP4A3 SMARCD3 FXYD1 JRK RAPGEF1 EMSY LSP1 TSPAN8 GVQW3 RNF157 DNASE1 DHRS3 DNAAF1 FXYD7 SKIC3 ZNHIT2 GPD1 SLA SOX10 PI16 GDF2 HMGB2 NOS3 MAP3K13 PHACTR2 AKR1B15 IRF2BPL BID RCHY1 TOR4A NLN TUBB6 GJB6 MMP2 SGCG TNNC2 CSNK2B PLEKHH2 BTD ESRRG GLT8D1 HYAL2 HCFC1R1 PNRC1 LAMB3 UBE2V1 SV2B SUSD1 UXS1 SYT1 NT5C2 NAA15 NEUROD2 PLVAP VPS13B PRLR SMARCD2 CNGA2 CFAP58 RALA TRAPPC3 KIAA2012 TNNC1 CLMN TSC22D1 ATP5MC2 FAM170B CALD1 SMIM19 ROBO4 TAL1 TMEM125 TGFB3 SPTB NNMT EPOR C10orf71 ZMAT3 SOX18 EFHC1 DLG2 TMEM217 TRABD2B MMRN2 CD79B HOXB9 SYNPR TRAF3IP2 FHL5 TLCD1 PTPRB ALDH3A1 TESPA1 TPM1 PRKAG3 SOWAHD PCOLCE PTPN13 BIN3 DENND1C SLC4A3 EGFL7 ITGA7 SERP1 HLA-B BCL2L2-PABPN1 PCGF6 MAP2K6 ANKK1 PAPLN GZF1 BCL9L HOXC5 OR10P1 THOC6 RB1 RBM23 CCDC40 NOTCH4 NFYB SGPL1 DBI C22orf15 NBEA PBXIP1 PLPP7 FLI1 NEXN EVA1B TIE1 PIK3CG ZNF439 CRP KAT6A GGA3 PHTF2 PPP1R14C PRKCZ HSD11B1 TM4SF18 LGALS12 LIMK1 SLC38A10 EIF4G1 CCDC12 GABRP ADHFE1 PYY SMPX HOXC4 RBP1 SLFNL1 PPP1CB GATA2 SHANK3 APLP2 VWCE SAMM50 RAPGEF4 MB21D2 PRMT3 GRHL3 PHF19 ABCA8 ASAH1 RSKR TYRP1 SPON2 PDLIM1 PPP1R13B IER5 HSD17B8 TMT1A THAP6 ARNT2 CX3CL1 GLI3 SLC8B1 STRN4 EFNB2 GPX4 HLA-E SMAD1 RNASET2 TMEM71 HLA-F SH3PXD2A TRAPPC9 HCN4 SLC24A1 RBM47 ACOT11 SPATA13 CNTF ANKRD6 LMF1 XRCC5 KLHL5 MED11 AGER CAMKK2 ZNF341 KDM2A ACD PPP2CA GPRC5C MRFAP1 SLC2A11 VWF SPCS1 SLC43A3 MUSTN1 ZNRF1 ABHD6 SLC7A8 CCND3 PRKCH
Column: JCSM-17-e70170-s002.xlsx-Table_S2-Table_S2_Differentially_methylated_positions_located_within_genes

Paper: PMC12813554
